Paper: PMC7025734
Gene lists read by software from the paper's tables and supplementary files (Rummagene). Names were converted to human gene symbols, whatever the organism studied; row order is not kept.

Column: annrheumdis-2019-215782supp002.xlsx-1_CD34_cells-Bone_Marrow-Derived_CD34_cells_from_Sle_Female_Patients_vs_Healthy_Female_Donors_FC_1_5_FDR_0_05
Genes (542): KCNQ4 NEXN NKAIN4 SPON2 ARL4C TSPAN33 GSAP TGFB2 XYLT2 BTN3A1 PREX2 FGFBP2 H2BC17 PRSS23 CACNA1H RASGRF2 TAFA1 PDGFB GRB14 CNNM1 CCDC191 KLHL31 BANK1 IGF2BP3 SLC17A3 NBPF15 FBXO32 DOCK9 BMP3 CTLA4 CD28 CCDC9B COL6A2 DNAAF3 KLRB1 ACRBP ETS1 RGS10 ZNF683 SYTL4 ARHGAP6 MYLK CHGB SP7 BIRC3 RAB30 ILK MDGA2 NXPH4 CAPN8 PPBP CD9 PRKCG ARMC3 PIK3C2B ACOT7 MAOB PTGDR STAT4 FHOD1 SGCB SMIM45 PTPRS BLK SAPCD2 TNFSF9 TUBA8 PRRT2 GPRASP1 CD226 SCML4 SPOCK3 JCHAIN ANGPTL4 CCDC85A DNAH2 SIAE ARK2C KIT ALS2CL WNT11 ZNF831 IL24 SPTBN5 CPNE5 CPZ BDNF PLCG1 PRR5L GZMM DOK6 F13A1 IRAG1 GP9 HPSE MCF2L CD5 MS4A1 OSBPL10 OR7A5 BGN HPGDS RHEX PRSS50 SULT4A1 TSPAN32 DEGS2 COL4A4 ASAP2 TRAF1 IRF4 KIR3DL2 LY6G6D FHL1 GPM6A ZNF229 PPP1R16B RAB3B BICDL1 TCEAL7 ALKAL2 TMEM40 CAMK2D P2RY10 SLC37A1 PEAR1 TRAT1 SRMS PCSK6 SEPTIN4 EGF GAS2L1 NUAK1 CABP5 C3orf52 CLDN3 COL24A1 TSPYL2 SOX8 PRF1 TC2N PRKCA PDK4 WT1 CAVIN2 STUM FNDC11 ATP13A4 HOXC4 FRMD4B PCOLCE NRGN BCL11B CHI3L2 ZC3H12D TENT5C CDC42BPB CCR6 SH2D2A ARHGAP18 FCRL3 SNCA STAC CD6 SIDT1 LLGL2 NTPCR DEPTOR ZBTB32 TTC39A PDE3A LIPH BCL9L CLIC3 CA13 TF TMPRSS13 PCED1B SPOCK2 CALD1 KCNE4 RASAL1 RGS6 SLC38A11 MORC1 EYA1 SEMA5A KLHL14 PCP2 HTR2A WDR86 COL1A1 TGFBR3 FNDC1 CD3E SELP BEST3 CDH15 EDAR ZNF521 THEM5 ELOVL4 JAKMIP1 ENTPD8 LRRIQ3 PTN SYTL2 CMTM5 MARK1 ISM1 CCL5 CAMK2N1 KLRG2 CHN1 ACVR2A RHD RASA3 SOX13 BAIAP3 HEXIM1 POU6F1 FXYD7 SLC25A29 TTC39B SLC24A3 CD247 CBX7 RRAS2 CHRNA2 LEFTY1 ADAMTS9 SLC27A2 CTDSPL VEGFC GYS2 CLEC1B CACNA2D1 SH3BGRL2 GZMH S1PR5 LRRC71 RIPOR3 CACNB1 TMEM184A ENO2 TRARG1 DOK7 PROM1 LSR ZBED2 TGFB1I1 COL1A2 PLXNA4 WFDC1 LHX6 IL21R MPIG6B PCSK2 RASGRP1 PYHIN1 HOXB9 PLIN1 PLEKHA1 C1orf116 TNNI3 B3GAT1 PGGHG COL4A3 CD69 PIGR RGS18 GSTA1 GATA3 INPP5A ZFPM2 CRIP2 ZFYVE28 ZAP70 HRK MYL9 SLC35D3 BGLAP FLT3 TPM2 CDC14B PF4 NETO1 TCEA3 IGSF9B ELOVL7 NMUR1 CDCP1 SLC1A7 ADGRL3 GNAZ GALNT9 FRMPD3 SLC27A6 CD7 TNFRSF13C NR3C2 GATA2 HTR1F CYTL1 GP5 CFAP161 RBPMS2 FCRL6 GNLY GNG11 TMCC2 PEG10 MAP7 NCKAP1 APCDD1 TMEM97 MYEOV RADIL LTK TUNAR MYBL1 CEMIP TBXA2R LURAP1 PDZD4 STRIP2 TTC16 LY6G6F GPRIN3 SKA3 SCG5 RASGRP3 HGF SAXO6 PF4V1 IL12RB2 FBLN7 CCDC92 PLXNB3 RAMP3 FCRLA CTTN NIBAN3 SRC BTLA PATL2 TNFRSF18 TMPRSS3 MYO3B COL5A2 MOB3C MAP1B UNC45B DRC2 ANO9 ASB9 CARNS1 DUSP8 SAMD13 MMRN1 SBDS PTPRF ANKRD30B SLC5A4 SERTM2 ZNF365 EMID1 PLCH2 MFGE8 OMD JCAD ADCY6 ARHGEF3 CHAD PIK3IP1 ZPBP2 MYO3A PROX1 CARD11 CNR2 LOXL3 BOC SAMD14 CNST VSIG2 F2RL3 PTGIR KAZN TYMS FYN COL6A3 DAAM1 HOXA6 SMTN FREM1 NSMCE3 KLRC1 SATB2 TCF7 SLAMF6 CALN1 CDO1 CD83 FERMT1 DNM3 WNT16 C11orf96 LRRC32 ANGPTL1 UGT8 RGMB PTCH1 COL19A1 RORA LIMS1 H2AC17 ITIH5 TIGD3 ADGB CDHR1 ITPKB SLC13A5 LTBP1 NCR3 STEAP1B PRSS27 SLC10A5 PTCRA CBLN3 MFAP3L MYO1C KCNH8 PRSS35 GP6 SPARC COL13A1 RNF150 LGALSL CD2 SLFN14 PVALB RAB6B SERPINE1 ARID5B FCER2 TNNC2 DMTN TSPAN15 NPR3 FAXDC2 KCNK6 CACNA1I CDH9 CXCR5 WDR44 LAT GNB5 DSCC1 INSYN1 CNTNAP2 ROR1 BTBD18 KCNT1 NLRP1 KCNJ9 MECOM TTLL10 PDZK1IP1 MYBPC2 CCN2 COL6A1 HES1 PDGFA NKX2-3 PARVB EFNB2 AJM1 ADAM12 UBASH3B CDHR3 GP1BA KLRD1 TBX21 FCRL2 SLC5A11 IKZF3 TNN EHD3 CHADL RUNX3 H4C5 VIL1 TMEM63B EML6 KLRC3 PROS1 APBB2 ADAMTS17 PARP15 CPE GZMB PDE5A CLU PRKCH CPA3 NFATC4 TREML1 MEX3A IFIT1B EXOC3L2 PKHD1L1 P2RX5 EEIG1 PTPRG KALRN PZP CFAP46 MEX3B PTGDS ICOS SEC14L5 MYOM1 ITPR3 ESAM PMEPA1 IFITM5 EXOC3L4 JAM3 ALOX12 EFHC2 DNM1 COL3A1 SAMD3 DUSP5 KLRC2 KLF12 ISLR LDLRAP1 PROSER2 ITGA6 ITGA10 RGS9

Column: annrheumdis-2019-215782supp002.xlsx-2_CD34__severity-Bone_Marrow-Derived_CD34_cells_from_Sle_Female_Patients_Severe_SLE_vs_Moderate_SLE_FC_1_5_FDR_0_05
Genes (105): AIRE CMTM8 PRKG1 ZAP70 MMP19 MSR1 MYOC EFEMP1 AREG POU4F1 RAG2 VWF RYR2 PAX5 EBF1 CXCL3 KLF9 ALPL CH25H MYL9 LARGE2 VPREB1 IRX1 G0S2 SPARCL1 FXYD2 DUSP26 CDKN1A CCL20 HIF3A LRRC26 IL7R CD248 CD19 NPTX1 RAB6B APOD LRFN2 GSTM3 HCAR3 LCN6 EREG LY6H CD79B TCL1A CAPSL VPREB3 CREB3L1 ADAMTS2 DTX1 BLNK RNASE1 CDH6 AKAP12 SERPINA5 CXCL8 NPY RNF152 CD163 ADH1B NR4A1 FCMR GPR176 THBS1 PTGS2 CD22 FIGN HMHB1 CDH1 VSIG1 SPP1 LYVE1 MAFF DNTT LCN10 MAFB COL5A1 PROS1 CCL4L2 C7 CCL3L1 TCL1B RAG1 CYGB RGS1 XPNPEP2 ARPP21 TRPC6 CSF1 CCR7 ADAMTS1 ADGRF1 GH1 HHIP DDR1 CD79A OPALIN BACH2 VSIG4 IL1R2 MPIG6B CXCL2 LTB PER1 RASAL1
